Paper: PMC4814163
Source: Rummagene, which extracts columns of genes from supplementary tables. Genes are given as human symbols even where the study used another organism, and not in the table's order.

Column: v1.xml-Table_1-Unnamed_1
Genes (30): GFRA2, CHRDL2, PTGES, RSPO3, LMO3, C8B, LOXL2, CDH10, SOX11, MATN4, DACT1, SPOCK3, POSTN, HTRA4, DNER, STEAP4, BAALC, NRXN2, GDF6, C4BPA, ADCY1, PDE3B, MMP3, BHLHE22, VIT, GALNT16, TNFSF11, DMBT1, TNFAIP6, IL11

Column: v1.xml-Table_2-Unnamed_0
Genes (30): MTTP, IGF2, NCOA3, TGM2, HOXD3, TGFB2, CR1L, APC, MAPK3, HIF1A, PARP2, PIN1, EGFR, EGF, CTNNB1, ERBB2, WNT3A, NCOA1, COMMD1, ENPP2, GDF2, IDH1, F2, TGFB1, FGF2, CEBPB, TNF, SMAD4, IL13, NCOR2
